Source: Rummagene, which extracts columns of genes from supplementary tables. Genes are given as human symbols even where the study used another organism, and not in the table's order.

Genes (5): SOCS3 IFI44L RIGI IRF1 HERC5
Column: MSB-16-e8955-s008.xlsx-Data-Name_of_observable; MSB-16-e8955-s007.xlsx-Data-Name_of_observable
Caption: Dataset EV6  Click here for additional data file

Paper: PMC7373899
